Paper: PMC10501017
Source: Rummagene, which extracts columns of genes from supplementary tables. Genes are given as human symbols even where the study used another organism, and not in the table's order.

Column: 44192_2023_34_MOESM1_ESM.xlsx-Mouse_RBPs-RBP
Caption: Supplementary file1 (XLSX 58 KB)
Genes (368): A1CF ACIN1 ACO1 AKAP1 ALKBH8 ALYREF APTX ASCC1 BICC1 BOLL CARHSP1 CCAR1 CELF1 CELF2 CELF3 CELF4 CELF5 CELF6 CHERP CIRBP CLASRP CNOT4 CPEB1 CPEB2 CPEB3 CPEB4 CPNE1 CPSF4 CPSF4L CPSF6 CPSF7 CSDC2 CSDE1 CSTF2 CSTF2T DAZ3 DAZAP1 DAZL DDX43 DGKQ DHX57 DHX8 DKC1 DNAJC17 DND1 DUS3L EIF2S1 EIF3B EIF3G EIF4B EIF4G2 EIF4H ELAVL1 ELAVL2 ELAVL3 ELAVL4 ENOX1 ENOX2 ESRP1 ESRP2 EWSR1 FMR1 FUBP1 FUBP3 FUS FXR1 FXR2 G3BP1 G3BP2 GRSF1 GTF3A HDLBP HELZ HNRNPA0 HNRNPA1 HNRNPA1L2 HNRNPA2B1 HNRNPA3 HNRNPAB HNRNPC HNRNPCL1 HNRNPD HNRNPDL HNRNPF HNRNPH1 HNRNPH2 HNRNPH3 HNRNPK HNRNPL HNRNPLL HNRNPM HNRNPR HNRNPU HTATSF1 IGF2BP1 IGF2BP2 IGF2BP3 ILF2 IREB2 KHDRBS1 KHDRBS2 KHDRBS3 KHSRP KIN KRR1 LARP1 LARP1B LARP4 LARP4B LARP6 LARP7 LEMD3 LENG9 LGTN LIN28A LIN28B LSM1 LSM10 LSM11 LSM2 LSM3 LSM4 LSM6 LSM7 MATR3 MBNL1 MBNL2 MBNL3 MCM3AP MCTS1 MCTS2 MEX3A MEX3B MEX3C MEX3D MKRN1 MKRN2 MKRN3 MSI1 MSI2 MTHFSD MYEF2 NAA38 NELFE NIFK NIP7 NOL8 NONO NOVA1 NOVA2 NSUN6 NUCLEOLIN NUFIP1 NUP42 PABPC1 PABPC1L PABPC3 PABPC5 PABPN1 PABPN1L PARN PARP12 PARP14 PCBP1 PCBP2 PCBP3 PCBP4 PDCD11 PNO1 PNPT1 POLDIP3 POLR2G PPARGC1A PPARGC1B PPIE PPIL4 PPP1R10 PPRC1 PRPF3 PRR3 PSPC1 PTBP1 PTBP2 PTBP3 PUF60 PUM1 PUM2 QKI RALY RALYL RAVER1 RAVER2 RBFOX1 RBFOX2 RBFOX3 RBM10 RBM11 RBM12B RBM14 RBM15 RBM15B RBM17 RBM18 RBM19 RBM20 RBM22 RBM23 RBM24 RBM25 RBM26 RBM27 RBM28 RBM3 RBM33 RBM34 RBM38 RBM39 RBM4 RBM41 RBM42 RBM43 RBM44 RBM45 RBM46 RBM47 RBM4B RBM5 RBM6 RBM7 RBM8A RBMS1 RBMS2 RBMS3 RBMX RBMX2 RBMXL2 RBMY1A1 RBPMS RBPMS2 RC3H1 RC3H2 RCAN2 RDM1 RNPC3 RNPS1 RO60 RPS3 RRP7A SAFB2 SAMD14 SAMD4A SAMD4B SART3 SCAF4 SCAF8 SETD1A SETD1B SF1 SF3A1 SF3B4 SFPQ SFSWAP SLBP SLTM SNRNP35 SNRNP70 SNRPA SNRPB2 SNRPC SNRPD1 SNRPD2 SNRPD3 SNRPF SNRPG SNRPN SPEN SRBD1 SREK1 SRRM1 SRRM2 SRRT SRSF1 SRSF10 SRSF11 SRSF12 SRSF2 SRSF3 SRSF4 SRSF5 SRSF6 SRSF7 SRSF8 SRSF9 SSB SUGP1 SUGP2 SUPT6H SYNCRIP SYNJ1 SYNJ2 TAF15 TARDBP TDRKH TEP1 THUMPD1 THUMPD2 THUMPD3 TIA1 TIAL1 TIPARP TMEM63A TNRC6A TNRC6B TNRC6C TOE1 TRA2A TRA2B TRMT1 TRMT2A TRNAU1AP TTC14 TUT1 U2AF1 U2AF1L4 U2AF2 UHMK1 UNK UNKL UPF1 UPF3B YBX1 YBX2 YBX3 YTHDC1 YTHDC2 YTHDF1 YTHDF2 YTHDF3 ZC3H10 ZC3H11A ZC3H12A ZC3H12B ZC3H12C ZC3H12D ZC3H13 ZC3H14 ZC3H15 ZC3H18 ZC3H3 ZC3H4 ZC3H6 ZC3H7A ZC3H7B ZC3H8 ZC3HAV1 ZC3HAV1L ZCCHC17 ZCRB1 ZFP36 ZFP36L1 ZFP36L2 ZFR ZGPAT ZMAT5 ZNF326 ZNF638 ZRANB2 ZRSR2
